Paper: PMC6261399
Source: Rummagene, which extracts columns of genes from supplementary tables. Genes are given as human symbols even where the study used another organism, and not in the table's order.

Column: OMCL2018-6256802.nxml--Gene
Genes (8): CCL2, CD36, ICAM1, IL10, IL1B, IL6, LIPA, SOAT1
